Gene lists read by software from the paper's tables and supplementary files (Rummagene). Names were converted to human gene symbols, whatever the organism studied; row order is not kept.

Genes (8): F5, F10, F7, F9, F2, ATP5PF, F3, F8
Column: sensors-26-00565.nxml-Table_1-No

Paper: PMC12846134
